Paper: PMC12021034
Source: Rummagene, which extracts columns of genes from supplementary tables. Genes are given as human symbols even where the study used another organism, and not in the table's order.

Column: ADVS-12-2404311-s001.pdf-0-Unnamed_0
Genes (30): ANKRD49 ASB4 BCL3 CALCOCO1 CBFA2T2 ETV5 FOXA3 FOXP2 HCFC1 HDGF HMGA1 KLF3 MIER1 NAB2 NFIB NFKBIB NONO NOTCH1 NPAS4 PEG3 PHB2 PLAG1 RAD54L2 RBM14 RUNX1T1 SOX11 TBX15 TET3 TOX4 ZFP57

Column: ADVS-12-2404311-s001.pdf-1-ZMIZ1
Genes (19): ARID2 CREB3L1 CSRNP1 FOXP4 GTF2IRD1 GTF3C3 KLF12 MTA2 NPAS3 PTPN14 RELB SIX1 SKI SMARCA1 SRCAP SREBF2 TARDBP TRRAP UBE2V1
